Paper: PMC12482335
Gene lists read by software from the paper's tables and supplementary files (Rummagene). Names were converted to human gene symbols, whatever the organism studied; row order is not kept.

Column: 12864_2025_Article_12093.nxml-Table_7-Signature
Genes (24): APOA2 C1R C4B C8A CETP CFHR4 COL6A3 FGB FGG HPSE IGFBP4 LUM LYZ PLEK PPIA RARRES2 RBP4 SERPINA1 SPP1 TAGLN2 TTR VCAM1 VCL WDR6

Column: 12864_2025_Article_12093.nxml-Table_8-Marker
Genes (11): C1R C4B CETP COL6A3 FGG HPSE RBP4 SPP1 TTR VCAM1 VCL
